Paper: PMC9822106 (part 44 of 178)
Source: Rummagene, which extracts columns of genes from supplementary tables. Genes are given as human symbols even where the study used another organism, and not in the table's order.

Column: pcbi.1010761.s009.xlsx-Endo_GEMs-V4905
Genes (26): ALG12, QPCT, CYSLTR1, NDOR1, PRRT2, ADCY7, CD302, DBF4B, PHC3, CFP, GSK3B, CIPC, ERMAP, ZNF333, RHOU, ELF3, ID1, RNF122, CARD11, IFIT3, COL7A1, PGPEP1, FCGR1A, RAD51B, LCOR, TCAF2

Column: pcbi.1010761.s009.xlsx-Endo_GEMs-V4906
Genes (22): TMEM209, FDXACB1, PARP10, ZSWIM6, C18orf32, AGGF1, CCR6, VEGFA, TIRAP, FLT1, SYT5, PLCL2, RRAGD, NIBAN3, ZNF10, MID1IP1, BRWD3, ZNF419, METTL15, RCBTB2, COL5A2, SCN1B

Column: pcbi.1010761.s009.xlsx-Endo_GEMs-V4907
Genes (23): CA5B, NDE1, PI3, RPUSD2, IKZF2, TK1, CCDC152, CD24, C2orf69, CFAP410, TM4SF1, UQCC5, IL4R, STAG3, ZNF500, GPR82, ASB1, FIG4, ABI3, ZDHHC1, RAB11FIP1, FOXJ2, SULF1

Column: pcbi.1010761.s009.xlsx-Endo_GEMs-V4908
Genes (24): ATP13A2, SPATA2L, TRERF1, GTF2IRD2B, RFESD, COL5A3, BCKDHA, CMTM4, MEF2D, GRHL1, PEX1, KCNJ2, KIAA1328, BDKRB2, HNMT, ARMC5, DAPL1, GCNT4, CYB5R5, APOBEC3F, CTSS, TUBGCP4, GAN, CSKMT

Column: pcbi.1010761.s009.xlsx-Endo_GEMs-V4909
Genes (24): SNAPC4, CTSC, TWIST2, POLR2J2, TRPS1, ADAP2, CCRL2, MSI2, CDC42EP4, ZFP90, TXNRD1, HAUS3, TRIM21, KRT17, SCN9A, PPIF, PLEKHO2, SH2D3C, SFRP4, GCLC, SENP7, JHY, TET3, DHX40

Column: pcbi.1010761.s009.xlsx-Endo_GEMs-V4910
Genes (26): PARP16, CXCL3, OXR1, SLC40A1, ZNF184, STEAP4, CRACR2A, ARHGEF3, OGFRL1, TRAF6, ZCCHC7, NRF1, EIF4E3, HEMK1, ZXDA, IL18R1, IL11RA, ABCD1, LPCAT2, QRSL1, PDPR, ANXA3, PIEZO1, PAFAH2, ZNF516, ZCCHC18

Column: pcbi.1010761.s009.xlsx-Endo_GEMs-V4911
Genes (25): KLRG1, SPRR1B, CXCL5, NOTCH1, SCN9A, INTS8, MAN2B1, ARHGEF9, CFP, TENT5A, SNTB1, ZBTB22, BASP1, MPEG1, ZNF487, CNPPD1, DLG4, FBLN1, LTB, CSKMT, LATS1, CPLX1, HUS1B, DSE, BHLHE40

Column: pcbi.1010761.s009.xlsx-Endo_GEMs-V4912
Genes (25): SPRR2E, PPP1R3B, CIART, IL11RA, DEPDC5, S100A14, UBOX5, IFIT1, UTS2, PCIF1, PHF8, MAVS, RNF130, ETV1, GTSF1, APOBEC3G, MAP3K14, NEK8, PHAF1, GDPD1, EID2B, BRPF3, CCN1, AFAP1L2, ZNF683

Column: pcbi.1010761.s009.xlsx-Endo_GEMs-V4913
Genes (26): PIBF1, MON2, PRPF3, NOSTRIN, SEL1L3, MCM3AP, ACTA1, SRGAP3, NKRF, SLC39A9, ZBTB14, EAF1, SLC11A1, ARHGAP24, COQ7, ZNF516, PSAP, SLAIN1, TTBK2, FDXACB1, PLEK, GJB2, BRPF3, ASB1, DNAAF1, SDCBP2

Column: pcbi.1010761.s009.xlsx-Endo_GEMs-V4914
Genes (22): ZNF426, ITGA9, ZNF836, LY6D, PRDM8, NUAK1, ABHD17A, SIPA1L3, SPRR2G, ASB1, LCOR, SEMA3B, OPRL1, PHF12, EDN2, TRIM4, BCDIN3D, XPC, TBC1D10B, KLHL12, AMY2B, SLC25A20

Column: pcbi.1010761.s009.xlsx-Endo_GEMs-V4915
Genes (24): SLC27A3, ZNF552, CCL4, ABCD1, ZNF429, MFHAS1, ACTC1, PHLDB3, SIRAL2, FXYD6, DNAAF2, IKZF2, GDPD5, MMP12, LMOD3, DNAJA4, SGF29, CDH11, PRKAB2, DOK3, CNEP1R1, H2AX, IFIT3, CYBRD1

Column: pcbi.1010761.s009.xlsx-Endo_GEMs-V4916
Genes (26): TSHZ3, CLEC7A, KLHL3, GPR183, ACTC1, ARAP1, COL5A2, ARMC2, ZCCHC3, SERPINB8, POU2F1, CXCR6, GDF15, ALDH2, ANAPC1, RNF157, NIBAN3, RHBDD1, CHFR, SFR1, ITPR1, NBPF9, TRIB3, C1orf54, GAB3, KLRF1

Column: pcbi.1010761.s009.xlsx-Endo_GEMs-V4917
Genes (25): PDE7A, LIMK1, USP51, NRG1, ACSS1, RNF214, SIMC1, RC3H1, CCRL2, GJA4, ZNF317, CXCL5, LIF, CNNM3, RAPGEF6, FMOD, FAP, ABCB1, TMEM91, ZNF429, SRGAP3, PYHIN1, PPM1K, ZNF502, EPHX2

Column: pcbi.1010761.s009.xlsx-Endo_GEMs-V4918
Genes (26): HERC2, TMPRSS11B, MMEL1, TRPS1, OSCAR, JADE2, IL36RN, ZMYM3, KBTBD7, DLL4, NDOR1, AMT, HDAC4, MMS22L, TET3, ITGAX, EPS15L1, PTPN9, BMF, PRRT2, ALOX5, GPATCH1, ID4, ACSF3, MAML3, RALGAPA2

Column: pcbi.1010761.s009.xlsx-Endo_GEMs-V4919
Genes (25): IL4R, CENPM, EHBP1L1, SGK1, ITPR1, UBASH3B, PDP1, TTC21A, RINL, KDM3A, SDC4, CDCA7, ZNF484, TAGAP, CES4A, NINJ2, REC8, JAM2, PRRT3, MYL11, H6PD, SERPING1, ZFYVE26, WASHC1, MYO1F

Column: pcbi.1010761.s009.xlsx-Endo_GEMs-V4920
Genes (26): DUSP23, GPR68, FIG4, PPOX, SSBP2, MICAL1, MEST, FRS3, SIRPG, KMT2B, GUCY1A1, TAFA2, MANBA, POU3F1, ZBED6, PPP1R16B, DHX34, SCG5, MME, RPS27, MTMR11, HUS1B, YPEL4, ABTB3, ZNF665, TMEM106A

Column: pcbi.1010761.s009.xlsx-Endo_GEMs-V4921
Genes (25): METRNL, ZDHHC20, MESP1, FUT4, HAUS2, ETV2, SATB1, FCN1, OLFML2B, RBM45, IFI30, PTGS2, DIRAS3, CCL8, NDE1, ZNF217, FAM117A, ARHGAP26, COQ7, CTDP1, TIMP3, DEPDC5, CYP4V2, NCOA6, FXYD6

Column: pcbi.1010761.s009.xlsx-Endo_GEMs-V4922
Genes (28): TLR1, ZNF25, IFI44, RIPK2, MACIR, PLTP, IGF1, NKRF, LRRC58, TYW1B, TMEM244, RAB24, IFT38, VPS33B, SAMD4A, IKZF3, ZSCAN9, ZNF384, CCL20, RGS1, CD1E, SPOPL, ADAMDEC1, GDPD5, PIF1, PXK, PATJ, PPP1R12B

Column: pcbi.1010761.s009.xlsx-Endo_GEMs-V4923
Genes (24): APOM, LY6G5C, ZC2HC1C, ABHD10, BCL2, SC5D, ATXN7, TSPAN13, BTG1, MMS22L, MMP9, BST1, BCO2, ANKRD55, B3GNT7, MPZL3, LTA, ESCO1, AKAP11, ABCC1, LYPD2, UNC13D, BMF, SYS1

Column: pcbi.1010761.s009.xlsx-Endo_GEMs-V4924
Genes (24): WNT2, KCTD18, ZNF747, INTS1, EEIG1, MCAM, VTI1A, ZNF253, KRT8, KAT2B, INSL3, DSTYK, NBPF12, PLXNA3, CXCL11, ANXA3, ZBTB39, FGD4, ZNF518B, MPZ, CTSW, CDKAL1, LPAR6, DDX60L

Column: pcbi.1010761.s009.xlsx-Endo_GEMs-V4925
Genes (22): RBBP5, SBNO1, HYPK, FRMD3, TXNDC16, BPIFB1, MAP3K10, AKNA, GDPGP1, SPOCK2, FGR, KRT19, STK39, KYAT1, HERC3, FAM221A, SERP2, PAFAH2, ZMAT3, SLAMF6, LYRM9, COL10A1

Column: pcbi.1010761.s009.xlsx-Endo_GEMs-V4926
Genes (21): CTSK, NOTCH3, ZNF829, C2CD4B, SNRNP48, INTS3, CSF2RA, KDM6A, CTSO, PIGR, CTC1, ZCCHC2, PROCA1, CYB5R1, SLC2A4RG, CCR10, ZNF699, PDP1, BATF, ZNF563, HEMK1

Column: pcbi.1010761.s009.xlsx-Endo_GEMs-V4927
Genes (25): RPS6KB1, NPPC, APOC1, P2RY8, ZNF395, GMCL1, DYNLT2, PDZD4, CNN3, HENMT1, TNFSF13B, MEI1, BCL2, TENT5C, MPZ, STK32C, MED29, FRY, FAM13C, BST1, UVSSA, MR1, ALDH5A1, FRS3, TMEM144

Column: pcbi.1010761.s009.xlsx-Endo_GEMs-V4928
Genes (27): SLC25A30, LIPT2, DHRS3, PGPEP1, CCDC7, BBS9, TUBD1, RAD17, CD226, PDE4A, OTULINL, RRM2B, PPM1L, H2BC15, RNF130, SPP1, ZNF212, CARNMT1, SORD, ZNF839, MSLN, AKTIP, SIPA1L3, MUC1, ITM2A, ZDHHC2, KLRD1

Column: pcbi.1010761.s009.xlsx-Endo_GEMs-V4929
Genes (25): LRRC17, IPCEF1, ZNF385A, WHAMM, MAPK8IP3, PATL2, NCF1, MLLT11, TRMT2B, ATG2A, LFNG, MCM7, C1GALT1, IL33R, SLC45A3, CRISPLD2, TSPAN5, SLC2A11, C10orf95, H4C8, ZNF684, DMXL1, ERMP1, SLC43A1, ZNF587B

Column: pcbi.1010761.s009.xlsx-Endo_GEMs-V4930
Genes (23): COG2, ZNF251, LRRC8B, VEZF1, PANK2, LGALS3, TSPAN13, GPR15LG, ERCC6, LIMS2, KCTD2, RBM41, CDH13, TBP, VCL, CHI3L1, DCN, GTF2IRD2B, RBM12B, MTERF1, ZNF726, CMTR1, TRAF5

Column: pcbi.1010761.s009.xlsx-Endo_GEMs-V4931
Genes (25): BOLA2B, ZNF16, KIF3A, PPOX, ZNF783, SIMC1, P2RX7, MTMR11, UBXN7, ZNF468, CHST2, BMAL1, MCM5, AIF1, CLCN6, GPR183, GTPBP2, MSC, NEK5, GM2A, TNFRSF9, ZNRF2, CFD, TPCN1, ZNF571

Column: pcbi.1010761.s009.xlsx-Endo_GEMs-V4932
Genes (27): SP2, ANKFY1, CXCL6, FUT8, INO80B, TMTC1, NFE2L3, MYO1F, RNASE7, FHIP1B, ZFAT, INPP4B, TMEM106B, C1orf54, ID4, CLDN4, THAP5, MFAP4, PGPEP1, MYEF2, SH2D2A, PCDH17, ENGASE, FAAP100, RCBTB1, ALPL, ZFP14

Column: pcbi.1010761.s009.xlsx-Endo_GEMs-V4933
Genes (20): CD79A, ESM1, C10orf95, ANPEP, RNF125, PRMT2IP, DYRK1B, VCAM1, COLEC12, TC2N, CDKN1A, ALDH5A1, BDKRB2, KRT6C, ZNF514, RRAS2, CCDC191, HELB, HVCN1, CCDC142

Column: pcbi.1010761.s009.xlsx-Endo_GEMs-V4934
Genes (24): FBXW4, NEO1, DPT, DIRAS3, R3HCC1L, BRCC3, WHAMM, RFFL, SLC45A3, THAP1, WDFY2, G0S2, ATP1B1, SPATA20, ENC1, ZNF440, ZMAT1, ACKR4, CYP1B1, CTSV, BLK, NFYA, TMEM209, F13A1

Column: pcbi.1010761.s009.xlsx-Endo_GEMs-V4935
Genes (28): TNFSF10, ITPKB, CKAP4, ZNF587B, IGLL5, KBTBD11, POLR3A, PEAR1, CD69, BLTP2, FGF7, ZNF785, SLITRK4, NSUN3, ALOX5AP, PYGO2, PIBF1, ADAMTS2, C2CD3, CPEB2, TOB1, NICN1, MYH11, EIF3C, CD68, RRM2B, PRKCA, THY1

Column: pcbi.1010761.s009.xlsx-Endo_GEMs-V4936
Genes (25): ARSA, FBLN5, ZNF256, BLTP3A, ACTN1, RETREG3, ASB2, KRT5, LRRK2, LAIR1, DCAF16, SMPDL3A, NUP43, NRL, ADAT2, ZBED4, P2RX1, CCNYL1, F5, MAGEE1, HELQ, GABPB2, ANKRD13A, CD96, SAMTOR

Column: pcbi.1010761.s009.xlsx-Endo_GEMs-V4937
Genes (26): TSPYL4, TDRD7, LYZ, DAPP1, PIEZO2, POU5F2, IGFBP3, HSDL1, C2CD3, IRS2, MAP3K10, BORCS6, ZNF319, IL1R2, TNFSF13B, RHOQ, PSTPIP2, DCAKD, HSPG2, UBASH3A, AKNA, IRGQ, TRIM23, PFN2, IDE, CARNMT1

Column: pcbi.1010761.s009.xlsx-Endo_GEMs-V4938
Genes (25): NEMP2, CNBD2, SNED1, ATP7A, LETMD1, NSUN5, CD96, ODAD3, RARRES1, GPM6B, HNRNPLL, ZBTB37, TNFRSF10D, ATP8A1, C12orf76, PAPOLG, BTN3A3, ZNF845, APLN, TRMT10B, PCBP3, MBD3, SPG11, ZCCHC10, ZNF333

Column: pcbi.1010761.s009.xlsx-Endo_GEMs-V4939
Genes (24): CCDC184, SLAMF6, MRPS31, LHPP, DHRS3, ZNF891, FAM184B, MTMR4, GPR160, LPAR6, FKRP, CRTC1, ELMO2, FRMD3, ZNF382, AP5B1, CYRIA, CBX7, COL5A3, MMP17, ZNF212, PCNX2, CALML3, DFFB

Column: pcbi.1010761.s009.xlsx-Endo_GEMs-V4940
Genes (23): CD14, DPYD, CATSPER2, PPP1R12B, FMO5, IGFBP5, SESN1, ALG11, MLH3, KIF13A, SP2, PPM1M, BLTP3B, IL1B, ARMC7, SH3YL1, JSRP1, UBE4A, NINL, STRADA, NUP43, ACAP3, C11orf96

Column: pcbi.1010761.s009.xlsx-Endo_GEMs-V4941
Genes (21): PHACTR1, ZNF783, IFI30, SLC16A11, ZNF124, B3GAT2, HSPB1, ARMC7, ZNF773, IGFBP3, COL6A1, NLRP12, FMO5, SNX30, USF3, POLR2M, ZNF586, GNA15, NSUN5, ZNF212, EHBP1L1

Column: pcbi.1010761.s009.xlsx-Endo_GEMs-V4942
Genes (28): KLHL3, LTF, FAM169A, NSUN6, ZNF592, ARMH1, CLDN1, DUSP2, RSAD1, SETBP1, NEIL2, HMGCR, FXYD1, TMEM154, SERPINB5, RNF130, KRT15, MT1F, PTPRG, MRPS31, PHAF1, KLHL21, SPINK5, SGSH, GATA3, MLH3, ZBTB21, VPS11

Column: pcbi.1010761.s009.xlsx-Endo_GEMs-V4943
Genes (23): ARHGAP18, TRMO, LYRM7, IL10, ZXDC, NAP1L3, DAPK2, DGCR6, BCAS3, ARHGAP24, DTX3, OAS3, ATG16L2, CHMP6, URGCP, RPS6KA4, SERPINI1, TIAM1, DENND3, TMEM260, PTPN22, LCORL, ZNF500

Column: pcbi.1010761.s009.xlsx-Endo_GEMs-V4944
Genes (22): GZMA, ANKRD55, KRT80, ZNF124, SCIMP, NUDT19, AGAP4, BROX, C18orf32, AMPD2, ZNF426, CISH, ZNF319, TSC1, POLM, SFRP2, H2BC15, CES4A, ERCC6, SUMO4, INAFM2, ZNF787

Column: pcbi.1010761.s009.xlsx-Endo_GEMs-V4945
Genes (26): DYNLT2, AOPEP, TNFRSF10A, ZFP62, USP19, ALDOC, FAAP100, GPX3, ASRGL1, PSTPIP2, AKNA, ZNF141, PSME4, PRR7, TMEM192, ARSB, OTUD7A, FCHSD1, PAFAH2, OPN3, RLN1, DRC2, ZSWIM4, RTP4, ADGRE1, TEPSIN

Column: pcbi.1010761.s009.xlsx-Endo_GEMs-V4946
Genes (26): OMD, PATL2, ZFAT, AFF1, ZNF317, KDM6A, LIMS2, TMEM170B, TGFB3, ZG16B, PILRA, ABHD14A, KLHDC4, TCF20, PPM1K, ACAP3, ZNF280C, FAM217B, TRAPPC9, IL1RAP, NKG7, MTERF1, ZNF500, CTSC, ZNF2, SERPINE2

Column: pcbi.1010761.s009.xlsx-Endo_GEMs-V4947
Genes (25): HUS1B, MTFP1, PROSER1, COQ10A, C11orf96, XPO4, NRROS, STX11, C1QTNF3, XPNPEP3, NR4A2, ZC3H10, LYPD2, AGPAT3, TYMS, EPHA1, MBD5, NAP1L2, NCOA2, FCER1G, MARCO, SPRR2B, IL1RN, NDRG2, CEBPD

Column: pcbi.1010761.s009.xlsx-Endo_GEMs-V4948
Genes (25): ARMH1, ANKHD1, SYNGR1, PCYT2, C1QC, DEFB4A, ODAD3, GPRC5A, NBPF19, VAV1, FAM167B, ATF5, REC8, BEX5, DUS2, PRDX1, SIMC1, POLR3E, H2AC20, ATP11A, CDKN2A, MMP17, BTG2, ZNF836, TRABD2A

Column: pcbi.1010761.s009.xlsx-Endo_GEMs-V4949
Genes (22): TTL, DZIP3, H2BC11, ABTB3, TADA2B, SLC25A38, SRGAP2B, BAHD1, CD81, FRMD8, GBP5, NFE2L3, INO80B, LILRB4, NEK8, FRAT2, GRAP2, B3GAT2, OAS2, ZNF211, ATP6V1B2, MICB

Column: pcbi.1010761.s009.xlsx-Endo_GEMs-V4950
Genes (27): SERPINE2, FAM117B, BEND7, BCL2L11, NEK4, LILRA4, LRRC25, ARMCX5, MBNL3, ZNF101, MUC1, CCL3L3, CRADD, LCE3D, C9orf72, SLC38A12, GARIN2, ABCB10, CEP295, MATN2, FZD3, ZNF527, KRABD2, SYT11, KCTD21, CDCA7, KRT5

Column: pcbi.1010761.s009.xlsx-Endo_GEMs-V4951
Genes (23): NSUN3, DKK1, ADTRP, BLOC1S6, PDE4D, MYLK, AASDH, WDR37, UCHL1, ZNF287, SMIM1, CNTRL, RNF41, CD248, CHD8, SPATA2L, AP4E1, DOCK10, APLNR, MTRFR, HERC6, ATR, LETMD1

Column: pcbi.1010761.s009.xlsx-Endo_GEMs-V4952
Genes (23): ABCA7, NKG7, INO80B, GREM1, SLC25A44, PRIMPOL, NEK5, LHPP, SOD2, CCDC91, ACE, CDC20, CYP3A5, SDCBP2, ZNRF2, SERPINB13, WDR89, SNX22, SAMD1, SEC24A, CRADD, AFF1, FAXDC2

Column: pcbi.1010761.s009.xlsx-Endo_GEMs-V4953
Genes (26): ZNF611, SEMA7A, TXNIP, DNHD1, NFIL3, TNFRSF11B, BKGD, FLCN, QTMAN, PTPRJ, APOD, SIGLEC7, DHX58, NABP1, RUBCNL, STRBP, NBPF3, RND1, LRRC25, PAGE2, LCORL, BMI1, CHRNE, FAM13B, SPOPL, ARID3B

Column: pcbi.1010761.s009.xlsx-Endo_GEMs-V4954
Genes (27): ID4, FBLN7, FSAF1, NICN1, METTL18, USP6, TMLHE, SMPDL3A, CTSZ, TESC, APCDD1, RRN3, ZNF573, ABCA7, CD226, DKK1, GASK1B, TNIP3, VMO1, NHERF2, HFE, ARMH1, ARHGAP25, R3HCC1L, ZC3H18, TGFB3, EGR3

Column: pcbi.1010761.s009.xlsx-Endo_GEMs-V4955
Genes (25): TREM1, KBTBD3, TNFRSF21, ZNF431, MAP2K4, TAL1, ZNF814, GADD45G, IFITM10, WDR27, S100A14, ELAPOR1, SGMS2, IGSF6, HSPA6, CRTC2, FBXO46, PIGA, RPS6KA4, ZNF26, FSD1, UBE2W, CCR5, TUT1, COL1A1

Column: pcbi.1010761.s009.xlsx-Endo_GEMs-V4956
Genes (22): AKR1C1, ZNF766, CARD11, NRGN, NFAT5, LIN37, GNA15, PROB1, ZMYM6, ZXDC, NEK5, CHST15, GABPB2, OGFRL1, ZNF665, ALG11, ZNF841, HLX, LRP2BP, PTPN9, TIFA, MORN3

Column: pcbi.1010761.s009.xlsx-Endo_GEMs-V4957
Genes (28): ZNF287, ARMCX5, LIPT2, CHCHD6, TNF, SLC38A12, PSTPIP2, CWF19L1, FBXO32, PLBD1, ODAD3, CLCA2, FCHSD1, NCF4, RCOR1, TMEM200A, WDR89, ZNF568, AREG, PKIB, PITPNM2, CLSTN1, CCL7, HS3ST3B1, TMSB15B, TC2N, MTERF2, C1S

Column: pcbi.1010761.s009.xlsx-Endo_GEMs-V4958
Genes (28): USP32, DCTN4, CUL4B, ZC3H8, KDM3A, ZNF512, FEM1A, PROB1, EHBP1L1, C3, TMEM255B, TIAM1, CALCOCO1, BCL11A, ANKRD44, ZNF549, CDK5R1, RPP21, ZRANB1, TVP23C, MYEF2, F8, DSP, RBP5, ALS2, ZFYVE26, IGIP, HASPIN

Column: pcbi.1010761.s009.xlsx-Endo_GEMs-V4959
Genes (24): COLEC12, PLXDC2, TNFSF8, METTL18, C16orf54, ZNF121, LMO7, LAPTM4A, TMTC2, PTHLH, USP20, ETV3, STK38L, ST3GAL6, SYNE3, ARL14EP, MMP9, ZNF410, MICAL3, TTLL4, CSF1, CDYL2, PDE4DIP, ZNF839

Column: pcbi.1010761.s009.xlsx-Endo_GEMs-V4960
Genes (26): NAA16, ZBTB7B, YTHDF1, DUSP2, KDM1B, ZNF792, BEX2, C2CD4B, FAAP100, IGFBP6, CPVL, GSTP1, ZNF780B, ZSCAN18, N4BP2, LRRC75A, FGFBP1, LRP3, PKIB, PCSK5, FDCSP, NOTCH2, FUT7, PIK3AP1, KLHL17, PRR12

Column: pcbi.1010761.s009.xlsx-Endo_GEMs-V4961
Genes (24): SPATA2L, NBPF14, CD160, NR1D2, NPIPA1, PPM1M, SLC9A6, LRP3, MAPK8IP3, MT1X, NLRP1, RGS5, ZNF507, DPEP2, LGALS3BP, CDC14A, CSF1R, FBN2, BLTP3B, COXFA4L2, ECM1, SLC39A8, KRT19, MMP23B

Column: pcbi.1010761.s009.xlsx-Endo_GEMs-V4962
Genes (26): HERC5, TRIB1, INPP4A, ZKSCAN3, RRN3, VMAC, CAMK1D, SLFN13, BCL9L, CCDC170, NOP9, AGAP4, ZNF841, PPIF, ITGB8, RAB11FIP1, ABR, RAB11FIP2, NPIPB15, VCL, LPIN2, SLC40A1, ZNF74, SH2B1, FTH1, CPM

Column: pcbi.1010761.s009.xlsx-Endo_GEMs-V4963
Genes (27): PLTP, SERPINE2, CD96, PAEP, ARK2C, PGLYRP2, BEX4, TMPRSS2, LAIR1, TIGD7, EXOC8, SLC40A1, ZNF461, MMGT1, RASA4, ZNF726, ZNF510, FAM76B, BASP1, LYZ, IL26, MAP9, ZNF439, CAPN3, ZNF80, ZNF549, ZNF766

Column: pcbi.1010761.s009.xlsx-Endo_GEMs-V4964
Genes (23): WHAMM, ICA1L, DNAJA4, C2CD5, SAMSN1, ZNF865, ZSCAN16, ZNF687, MKLN1, HELB, LY6G5C, PRPF18, ATG2A, KCTD7, MICAL1, SMYD4, NEO1, CCDC88B, POM121C, ANKRD28, C17orf67, IER5, MAML3

Column: pcbi.1010761.s009.xlsx-Endo_GEMs-V4965
Genes (22): CD69, HMGB2, SYTL2, MYLK, BTN2A1, ZNF605, MYL1, ITPRID2, KIAA1328, NOMO1, ZNF107, CXCL5, BCL2, GAS1, TGFBR1, AXIN1, ATG2B, CCDC136, GDF10, AGFG2, COL9A3, LTBP4

Column: pcbi.1010761.s009.xlsx-Endo_GEMs-V4966
Genes (27): KLHL9, NPIPA1, HSPA1B, USP51, PHKG1, PXYLP1, CXCL12, INTS15, H1-3, EDEM1, TNFRSF1B, ZNF304, SDC4, MAN2B2, ZNF554, PELI2, SMCR8, XPO4, RNASE1, CYP3A5, TAF1, PRMT9, CRYAB, ZNF865, ABI3BP, H4C16, CDA

Column: pcbi.1010761.s009.xlsx-Endo_GEMs-V4967
Genes (21): INPP5A, OSBPL5, PATJ, FEM1C, WBP2NL, NR1D2, FAM24B, TNFRSF11B, SBSN, CALML5, ANKS1B, ADAT2, FGFBP3, MANBA, ADAM15, ZNF526, RUBCNL, ZNF324, PLXNA3, NCF1, APOBEC3F

Column: pcbi.1010761.s009.xlsx-Endo_GEMs-V4968
Genes (26): PARP6, CCNB1, BIRC3, SUSD1, SLC43A1, LIPT2, PBX3, SLCO3A1, GPAT3, VCAM1, CLEC4C, SGPP1, TRIM21, ABLIM1, PIGB, EFNA5, ATG2B, NOTCH4, SLC2A6, LIG4, STC2, ZGLP1, MPV17L, SULT1A1, HACE1, MVD

Column: pcbi.1010761.s009.xlsx-Endo_GEMs-V4969
Genes (18): ZNF333, SYT15, L1TD1, SOCS1, SMG5, MTM1, SLAIN1, COG1, SLC7A7, ASPN, DNAJA4, HUWE1, INPP5F, ZNF75D, ATP10A, TIRAP, MEX3C, KIF19

Column: pcbi.1010761.s009.xlsx-Endo_GEMs-V4970
Genes (21): TRANK1, GBA2, RRAGD, SCX, AGAP2, HDAC4, ADAMTS2, HSPA1L, RNF130, IL22, SCML4, CD79B, AGK, CDKN2A, ZBED4, ZNF502, TPCN1, ZNF865, MADD, LY86, BACH2

Column: pcbi.1010761.s009.xlsx-Endo_GEMs-V4971
Genes (26): NEXN, ACRBP, ZNF48, SWT1, BNIP3, ZNF778, CLDN7, MAP3K12, PRMT2IP, ZNF74, ZNF600, FKBP4, CCR2, PTGDS, SDE2, KRI1, SPINK6, ZNF136, ATG14, TRAF1, BLM, RINL, BLTP1, LFNG, JAK2, CNBD2

Column: pcbi.1010761.s009.xlsx-Endo_GEMs-V4972
Genes (22): C5orf63, NRG1, DUSP1, OAS3, SRPX, ODAPH, CDADC1, ASB7, RXRA, NAPEPLD, PRR14L, STX12, BCL2, TNFRSF25, TFPI, NCOA2, IFFO1, CMKLR1, TXNDC16, RNF122, SLC25A35, VPS9D1

Column: pcbi.1010761.s009.xlsx-Endo_GEMs-V4973
Genes (27): RBM47, CHST15, G0S2, ADTRP, CXADR, AMIGO2, TET3, IL1R2, ENTPD1, PRKX, HCFC2, SCEL, CRADD, SUCO, COA6, SYTL2, ZNF775, EPS8L1, DRC12, RPS6KB1, HCK, CYB5R5, ICA1L, MEI1, SLC25A30, COL8A1, PCIF1

Column: pcbi.1010761.s009.xlsx-Endo_GEMs-V4974
Genes (25): SLC35A3, MRPS31, SLC4A8, NOTCH3, COXFA4L2, SESN3, IKZF5, PPP1R12B, PROB1, CBX7, L3MBTL4, CLEC4D, AQP9, CD27, TKTL1, DUOXA2, KBTBD8, LYPD3, SZT2, MAML1, HSDL1, DOCK5, HEATR5B, MAP3K7CL, AQP3

Column: pcbi.1010761.s009.xlsx-Endo_GEMs-V4975
Genes (24): SLC8A1, EIF2AK3, PCYT2, MYOM2, P2RX7, ARHGAP24, TMOD1, HPGD, FRS3, HPS3, BCL2A1, KIF5C, RCBTB2, ZCCHC24, BTN3A3, TPRG1, NLRC5, ZNF25, CEP250, LTA, SLC6A16, OCLN, NFKBID, CBFA2T3

Column: pcbi.1010761.s009.xlsx-Endo_GEMs-V4976
Genes (23): SNX20, H2BC15, LAG3, ZNF569, COL8A1, SLC7A11, C2CD2L, MCF2L2, ZNF707, MTFP1, SMPDL3A, AGO4, ERCC6L2, CCL4L2, AK9, AP4E1, LPCAT1, ZNF570, SLC30A1, KLHL17, TYW1B, TCAF2, CSF2RB

Column: pcbi.1010761.s009.xlsx-Endo_GEMs-V4977
Genes (25): FICD, KDM1B, ALDH3B1, TXNDC11, SYS1, SORL1, PI4KA, HOXD9, SEMA6B, NAPB, MAPK8IP3, TBKBP1, SLC25A30, SAMD10, CLCA4, RBM48, INKA2, SNX30, BOLA2B, GIMAP6, H3C10, CPAMD8, GDPGP1, ZFPM1, TRMO

Column: pcbi.1010761.s009.xlsx-Endo_GEMs-V4978
Genes (26): PLCL2, HES1, IFT38, RBMXL1, USP9Y, KLHL27, MT2A, ZNF626, DEFB1, BMI1, SNIP1, MSLN, MT1E, CCDC71L, TTC21A, GPR82, SETDB2, SPRR2E, GAS6, CATSPER1, TMEM229B, CYB5D1, HSH2D, ZNF222, ZNF169, KIF3A

Column: pcbi.1010761.s009.xlsx-Endo_GEMs-V4979
Genes (23): AMT, PTGES, CHN2, TLE1, TMEM191B, PLTP, KIF22, SFR1, B4GALT5, RNF141, ITFG1, SPRR2A, NEIL2, PTGS1, IRGQ, H2BC21, FBXL20, PLAC9, FAM184A, TRMO, CD68, RIPOR2, BACH2

Column: pcbi.1010761.s009.xlsx-Endo_GEMs-V4980
Genes (25): GLE1, CCR10, PANK4, TREM1, WASHC2C, SLC17A5, HAS1, SECISBP2L, SLC25A35, HACD1, SNX18, ATP11B, MCAM, DSE, HASPIN, CCR4, KANSL1L, CA13, METTL4, SAMD10, FAM117B, CYP4V2, USP25, TCP11L2, PLAU

Column: pcbi.1010761.s009.xlsx-Endo_GEMs-V4981
Genes (21): CCDC146, IGHMBP2, CD300C, DNAJC27, RP2, GMEB2, NEIL2, BCLAF3, SH2B2, ZNF117, BEX5, POLH, APOE, PLIN2, ANKRD36B, KCNMB3, BCL6, MAD2L1, AGAP6, RBL1, LIMK1

Column: pcbi.1010761.s009.xlsx-Endo_GEMs-V4982
Genes (24): MPP1, RHCG, BLOC1S6, CNTNAP3B, DEFB1, CWF19L1, VPS52, TENT5A, MSC, ZNF624, STRIP1, SGMS2, ZNF2, BATF3, ABCA7, UGDH, CRABP2, TSC2, FBXO33, DNASE1, KLK5, CEP162, PDE7B, PPP1R14A

Column: pcbi.1010761.s009.xlsx-Endo_GEMs-V4983
Genes (23): DBF4B, RNF4, FRAT2, DEPDC5, ZNF597, LRG1, MAP1LC3B2, FCER1G, DUSP16, HSPA1L, SOCS7, F3, COG2, PARP8, MYL11, GPHRB, PIGB, H2AZ1, PPP3CB, COXFA4L2, BLTP3B, DTNBP1, PPIF

Column: pcbi.1010761.s009.xlsx-Endo_GEMs-V4984
Genes (25): NICN1, BLM, CAPN10, TADA2B, L3MBTL4, RABGAP1, TBC1D9, NIBAN3, CLIC5, KLHL28, OLFM2, SMPD3, HAUS3, ELAPOR1, SPRR2A, COL7A1, OLIG1, IFITM1, ABCD1, TMEM168, ZBTB24, DOCK5, LILRA4, SYTL3, SAT1

Column: pcbi.1010761.s009.xlsx-Endo_GEMs-V4985
Genes (25): COL6A3, CWC22, ZNF675, FAM13A, KRT6C, FCRL1, G0S2, DENND6B, CD68, CFH, TNFSF13B, CCL20, PSTPIP2, PROSER3, AP3S2, TMCC1, RNASEL, TMEM229B, TRAPPC8, RNF103, ATP6V1E2, ZNF583, TMEM273, TBC1D31, GPD1L

Column: pcbi.1010761.s009.xlsx-Endo_GEMs-V4986
Genes (26): ZNF141, LRRC2, DNASE1L3, TMTC1, FAIM2, ZNF569, ITGA10, LY96, RNF170, E2F5, EDEM1, SAA1, AOAH, CCL28, DPEP2, DDX60L, ZNF780B, PDGFD, CCN5, DCLRE1C, CTC1, MARK2, RABL2A, ARL11, NRROS, S100PBP

Column: pcbi.1010761.s009.xlsx-Endo_GEMs-V4987
Genes (24): ZNF529, POLL, BLTP3B, MTO1, SLC60A2, PLA2G6, TET2, VILL, NCOA1, SMAD7, LEAP2, ZNF143, TET3, TMEM131, ZNF548, KRT5, VEGFA, PPP1R14A, BBS9, MIEF1, PTGDS, ALDH5A1, CENPB, CCNYL1

Column: pcbi.1010761.s009.xlsx-Endo_GEMs-V4988
Genes (27): HS3ST3B1, CRCP, WASHC2C, POLR3A, FRAT1, SAA2, AMDHD2, FXYD3, MUCL1, GZMA, FOLR3, ZMAT3, ZNF410, IPMK, GZMB, RNFT1, STRN, KCNK6, ZNF441, ANKRD36C, NISCH, ZNF502, TAB3, KCNQ1, PRICKLE4, FYCO1, TRERF1

Column: pcbi.1010761.s009.xlsx-Endo_GEMs-V4989
Genes (23): ITM2A, CLIC3, P4HTM, COX18, SFXN5, EBLN2, IFITM10, SEC31B, SLC25A42, UBE2V1, FAM8A1, DMXL1, LRFN1, GALNT7, NICN1, ZNF765, SLF1, MLLT3, ZNF808, KCNK5, MPP7, FBLN1, MXRA5

Column: pcbi.1010761.s009.xlsx-Endo_GEMs-V4990
Genes (23): PPM1L, MYC, RNFT1, COL12A1, GCNT1, BCL6, ARHGAP24, NAALADL1, CYB5R5, HOXB4, AIF1, PWWP2A, KIAA2013, ALDH3B1, TMEM154, SYP, NCK2, TESC, DGAT2, ZNF514, IL18RAP, LMNB1, SERPINB2

Column: pcbi.1010761.s009.xlsx-Endo_GEMs-V4991
Genes (23): CLNK, SETD4, MYO1F, BACH2, CD226, ZNF839, TSPAN32, ITGA1, C3, WRN, RLF, DPF3, RGCC, FBXO31, EMILIN1, RALGPS2, SLC31A2, TWIST2, STS, TNNT1, TTC31, TXNDC11, SETD1A

Column: pcbi.1010761.s009.xlsx-Endo_GEMs-V4992
Genes (22): ULK2, KLHL8, ZBP1, RBP7, PILRB, C1QB, FAM228B, OLFML2B, POLG, CLEC2D, LIMK1, SHTN1, ZBTB16, FCHO1, GSDMB, CCDC57, ADARB1, NCAM1, ZMYM5, BATF, TGFBR3, ZNF684

Column: pcbi.1010761.s009.xlsx-Endo_GEMs-V4993
Genes (22): WNT5A, PRKCA, TFCP2, IGFBP2, RAB2B, ETV3, EPHX2, OAS1, LMBRD2, DYNLT2, ZNF461, TAMALIN, SAMD9L, KIR3DL1, MMP11, FGL2, KSR1, ADAT2, TGFBI, RHOV, DBT, TUBD1

Column: pcbi.1010761.s009.xlsx-Endo_GEMs-V4994
Genes (26): KIAA0825, RAB39B, FEZ1, RAPGEF2, ZBTB18, VPS9D1, RGS4, NSUN3, SEMA4A, S100A14, ITIH5, DSP, SULT1A3, POLR2M, NEIL1, XRN1, SPATA33, LAMA3, RBMXL1, USP21, AHI1, NRAS, RNF141, RHOU, RPA1, SIPA1L3

Column: pcbi.1010761.s009.xlsx-Endo_GEMs-V4995
Genes (23): NBL1, TATDN2, ASF1A, INHBA, PEX1, FCSK, ZNF514, PABIR3, CCNB1, CKS2, CDADC1, SSTR3, INO80B, HIC2, ZXDA, KLHL15, PCDH9, NUPR1, ZBTB2, C1QC, AZGP1, NUP214, SGSM1

Column: pcbi.1010761.s009.xlsx-Endo_GEMs-V4996
Genes (25): CHST2, AMY2B, VNN1, MT1M, APOBEC3G, RPAP2, DHFR2, GPR160, TNFAIP3, RAB33A, FBN2, SLC4A7, CCDC191, TDRD7, SLC2A13, CD36, MPHOSPH9, ZNF493, ZBED4, ACSS1, FBXO42, ITPK1, HHAT, GSPT2, ZNF248

Column: pcbi.1010761.s009.xlsx-Endo_GEMs-V4997
Genes (23): KIAA0513, KLRF1, GOLGA8B, ZNF296, PRDX1, C17orf67, SMIM8, LPCAT4, VMO1, ZNF200, LGALS7, PRKAB2, KIAA0825, STK36, CIMIP2B, SCYL3, MAP7D3, METTL16, CEP85L, KLK10, PROSER3, TLR1, FANK1

Column: pcbi.1010761.s009.xlsx-Endo_GEMs-V4998
Genes (27): SULT1A3, CDHR3, ATOSA, MYO7A, MMS22L, ELL2, ADGRL2, STX1A, ACSF3, DPEP2, MAN2B2, DXO, ATAD2, IGF1, TAL1, CMKLR1, ADNP2, POLG2, L1TD1, KIF5C, FXYD3, UBXN2A, SMARCC2, SORL1, FCHO1, ZMAT3, ZNF200

Column: pcbi.1010761.s009.xlsx-Endo_GEMs-V4999
Genes (25): CEP128, C19orf47, NLRP12, S100P, GAPDH, HILPDA, DPF3, TRIM21, COA6, PF4, PPM1L, BATF3, AMY2B, DENND2C, ZNF585B, KCTD18, RALGPS2, NMT2, ZNF107, LRP1, CPPED1, PMAIP1, ZNF778, ENTPD1, CCDC9

Column: pcbi.1010761.s009.xlsx-Endo_GEMs-V5000
Genes (22): SERPINB8, CDKN2C, RFXAP, ZBTB39, EDRF1, RFNG, GKAP1, CLCN5, PRR4, AMIGO2, TNXB, ECM1, MSI2, TRAPPC5, NUDT7, TSPAN7, NPL, ANKDD1A, SAMD10, CLEC7A, PPP1R12C, NPTN

Column: pcbi.1010761.s009.xlsx-Endo_GEMs-V5001
Genes (23): SLPI, TSPAN32, CORO1C, INTS4, HVCN1, CXCL14, INAFM1, FAM184B, POLR3E, FCAR, VMAC, ACYP2, MPZL2, TNFSF13B, RNF6, DSC3, SLC2A1, ACTR3B, ZCCHC18, CD34, CUL9, LRRK2, SPI1

Column: pcbi.1010761.s009.xlsx-Endo_GEMs-V5002
Genes (27): ZCCHC2, PGGHG, FRAT1, DIPK2A, ZNF251, LEAP2, TIGD7, PGLYRP2, FUT8, OMA1, LMO7, SCN3B, ZNF410, BEND7, ZFP14, ATP10A, MT1H, ZKSCAN3, GMFB, KLK8, GPHRB, CAVIN2, UBXN11, CLEC10A, ZNF675, CDK1, INAFM2

Column: pcbi.1010761.s009.xlsx-Endo_GEMs-V5003
Genes (23): TMEM45A, ANKRD35, KLHL3, RPP21, ZNF583, TTPAL, BBC3, GTPBP10, LSR, SNAP47, ZNF347, ZNF398, CXCL5, CCNA2, TMLHE, EDEM3, BORCS6, BLVRB, CLCN5, NPIPA1, APOOL, SPRR2F, DYNLT2

Column: pcbi.1010761.s009.xlsx-Endo_GEMs-V5004
Genes (24): TFRC, EPS8, ZNF831, RLN2, CDKN2A, SMYD4, PDZD8, PCSK5, GNLY, SLC25A53, MSI2, IKZF2, MGP, TAGAP, MAFB, FAM110D, USPL1, TRIB3, KRT5, RAB9A, BRPF3, DZIP3, ACACB, ZNF600

Column: pcbi.1010761.s009.xlsx-Endo_GEMs-V5005
Genes (19): ZBTB34, NICN1, STK36, ERCC6, RNF24, DHX40, CAMK4, ATXN7L2, IVNS1ABP, SBF1, PLCL1, TNFRSF10D, ZNF234, ZNRF2, ENC1, UBASH3B, SF3A1, CLIC3, NFE2

Column: pcbi.1010761.s009.xlsx-Endo_GEMs-V5006
Genes (22): ZNF426, TOR4A, ZNF317, ZNF587, SELENOO, LFNG, IRF8, CKAP4, ABCC10, LCORL, LTBP4, ASB7, RNF157, USPL1, THBS4, ASRGL1, COL11A1, ZNF736, GCLC, TSPAN1, GRAMD1B, CES4A

Column: pcbi.1010761.s009.xlsx-Endo_GEMs-V5007
Genes (21): C10orf95, CXCL9, PRKAG2, ACOX1, ZNF783, MAN2A2, H3-5, RUNX1T1, RHOQ, CLMB, CST7, ZNF652, TBC1D24, SLPI, PLAGL2, FSD1, ST8SIA1, POU3F1, VAMP1, MME, PLA2G2A

Column: pcbi.1010761.s009.xlsx-Endo_GEMs-V5008
Genes (22): CCDC88B, MRPS24, HCAR2, PCDH9, KAT8, PTGER4, TOX2, TAB2, ZNF296, PPM1K, IKZF2, C1QB, TPSAB1, CTSC, KRTDAP, TACC3, CEACAM1, BEST1, KLHDC4, GNG4, KCNE3, HENMT1

Column: pcbi.1010761.s009.xlsx-Endo_GEMs-V5009
Genes (22): LAMP5, EOMES, MEI1, ARL4A, TCTA, H2BC5, CXCL16, CBX4, USF3, MTMR1, TCF7, TNIP3, SLC45A3, HNMT, CASD1, FAM199X, ZNF169, NUDT7, TMEM71, CEACAM4, LETM2, ZNF395

Column: pcbi.1010761.s009.xlsx-Endo_GEMs-V5010
Genes (21): BORCS5, TMTC2, RINL, PLEKHF2, ITM2A, CCL18, OTUD1, RMDN2, CCP110, HSPB1, TMTC1, COL13A1, IL18R1, MGST1, TBKBP1, ACAA2, NBPF20, CKAP2, LTB4R, STEAP1, GPR65

Column: pcbi.1010761.s009.xlsx-Endo_GEMs-V5011
Genes (23): MT1E, DXO, TMEM192, ZNF432, ATP7A, GPBAR1, KIF21B, TMEM86B, HOMER1, XPO6, FEM1C, MCM9, TBC1D10B, AP5B1, GPR171, ABCA2, CDC42EP4, MMRN1, TCTA, DCAF16, CYP4V2, CD177, VAMP4

Column: pcbi.1010761.s009.xlsx-Endo_GEMs-V5012
Genes (25): RETREG1, NISCH, ZNF551, ELL, ZG16B, WHRN, ZNF624, PPP1R3F, ARHGEF11, SULF1, PHLDB3, NKRF, SLC7A5, ARMH3, WNT10A, TYMP, ZBTB22, CREB5, PIK3C2B, NUDT7, MATN2, PARP8, CD33, ZKSCAN3, KYNU

Column: pcbi.1010761.s009.xlsx-Endo_GEMs-V5013
Genes (23): SOD2, HDAC4, TRAPPC14, BORCS5, ANKMY1, STEAP2, CXCL5, STAB1, TMEM135, CCP110, CD52, ITGAM, GPR155, TET2, PTGER4, LRRC69, HELB, SERP2, MAML3, CHCHD6, NAIF1, CEBPA, TUBA1B

Column: pcbi.1010761.s009.xlsx-Endo_GEMs-V5014
Genes (26): LMNB1, RNF113A, MTERF2, PLAC8, HELZ2, ZNF784, DERL3, PODXL, ZNF589, KRABD5, KRABD2, MPZ, KLHDC1, NRP1, ARMH1, ZAP70, NRDE2, ZC3H10, TRIM8, GAB2, VAMP1, MYH11, RFX7, ZNF669, SP140, DDHD1

Column: pcbi.1010761.s009.xlsx-Endo_GEMs-V5015
Genes (25): PAFAH2, ZNF506, ZC2HC1C, ATR, MYLIP, PAQR7, ORMDL3, FANCB, MACIR, PTGDR, SPOCK2, BAMBI, PRKCQ, TMEM164, ZDHHC1, PLCL2, RAB39B, FAM43A, KYAT1, ZSCAN25, SHISA2, MMP13, REXO1, GPR146, SBK1

Column: pcbi.1010761.s009.xlsx-Endo_GEMs-V5016
Genes (23): AP3S2, CSNK2A2, SLC20A1, MADD, MMAA, LIPE, RIN3, CHRNE, CTSS, RAB33B, NRGN, C5AR2, USP19, HMGB2, FCER1A, TLE3, DTHD1, PLAGL2, TMED5, OTULINL, WDR5B, CBFA2T3, FCGR2A

Column: pcbi.1010761.s009.xlsx-Endo_GEMs-V5017
Genes (24): ADGRF1, TRPV2, DEFB1, RASD1, TFCP2, H1-2, JAG2, KIFC2, SETDB2, CDH11, ESCO1, DENND4C, RASSF7, UBLCP1, DUSP10, PHLDB3, DIABLO, NBPF14, PCBP3, KLHL17, LIG4, ADA2, TCHP, DENND3

Column: pcbi.1010761.s009.xlsx-Endo_GEMs-V5018
Genes (20): GMPR, GRAP, TXNDC11, PLEKHO2, PHAF1, DOK3, COQ10A, ELMO2, NBPF3, YPEL1, FOXN2, GPR160, LYNX1, NCALD, NRROS, ARMC7, ST3GAL6, ENC1, PITPNM2, DAAM1

Column: pcbi.1010761.s009.xlsx-Endo_GEMs-V5019
Genes (23): SLAMF1, HACD1, PROSER1, FUCA1, RFFL, IDO1, CAMK1D, SEPSECS, DGCR8, ZNF248, CENPB, PRKAR2B, SLC38A12, IFIT2, DPEP2, GABARAP, VCAN, RPS27, MADD, TENT5A, USP6, IL6, DSG3

Column: pcbi.1010761.s009.xlsx-Endo_GEMs-V5020
Genes (23): PCSK5, SPATA6, SRGN, MAP3K5, ZGLP1, COG1, CENPL, RBM45, CAPN15, TMEM100, EPB41L3, CEP126, ATP2B4, SLX1A, HSPA6, ZNF417, ZNF569, AGR2, GRAMD4, ZBTB2, OLFML3, DYRK2, CYP3A5

Column: pcbi.1010761.s009.xlsx-Endo_GEMs-V5021
Genes (21): PRKCA, LILRB1, SRCAP, ALPK1, FABP4, RIPK3, UBE2W, SRBD1, ADAMTS5, ITM2C, IL2RA, BTG2, TBCD, SYT11, CNBD2, UPP1, CRABP2, FCGR1A, MAP3K8, SH2B2, KCNE3

Column: pcbi.1010761.s009.xlsx-Endo_GEMs-V5022
Genes (25): MYO1F, CX3CR1, SELENOP, SPN, HERC6, TTC9, EPCAM, DUS2, GRK3, LYZ, CXCL10, FXYD6, IL13RA2, SLC30A1, NOMO3, MMP25, LY6K, SPNS3, MRPL38, PIGB, APOA1, CCDC88B, LLGL2, WDR76, ZNF671

Column: pcbi.1010761.s009.xlsx-Endo_GEMs-V5023
Genes (25): PLEKHF2, VPS53, AGER, CCDC102B, ICAM1, FAM184A, PIK3R1, SRGN, POSTN, KRT80, MEGF9, MACIR, TRMT10B, SNX18, PXK, PROSER1, PCSK5, SRGAP3, DEPDC5, TMEM131L, ZMAT3, FCSK, GPR183, KLRG1, KLHL21

Column: pcbi.1010761.s009.xlsx-Endo_GEMs-V5024
Genes (23): TANGO6, ARHGEF11, GPR171, KCNE1, SLC40A1, PTGIR, TRAF6, STAMBPL1, DUSP4, TRIM46, MYL5, CDC42EP4, FANK1, ZCCHC7, AOC1, CCDC126, ZNF75A, ITGB6, BLM, CRKL, SNAPC1, ENPP4, SESN3

Column: pcbi.1010761.s009.xlsx-Endo_GEMs-V5025
Genes (28): DIABLO, CLCN6, CALHM6, NEK5, P2RX1, KCNK6, PHC1, EEIG1, NCOR2, RNF19B, TRIM59, NAA16, RABL2B, ZNF524, OAS1, P2RY10, IQSEC1, PTAFR, APOBEC3C, ATP10A, TXNDC11, CCDC146, HSDL1, CD200, TCAF2, LACTB, PPP1R14A, KLRD1

Column: pcbi.1010761.s009.xlsx-Endo_GEMs-V5026
Genes (25): MPV17L, KCTD7, EIF4E3, ATXN7L1, ZNF184, KLHL24, ZNF317, LILRB1, H2AZ1, PDE6G, NEMP2, FCER2, STXBP5, ZNF429, ETFBKMT, ZNF600, CABP4, TRAT1, ZNG1E, SDC1, SHROOM4, GCC1, IKZF3, C6orf132, VEGFA
